Paper: PMC12096055
Gene lists read by software from the paper's tables and supplementary files (Rummagene). Names were converted to human gene symbols, whatever the organism studied; row order is not kept.

Column: JMV-97-e70397-s001.xlsx-Supp_Table_2-Unnamed_1
Genes (6): ASCL1, LHX8, SST, WDR17, ZIC1, ZNF582
